Paper: PMC7349233
Gene lists read by software from the paper's tables and supplementary files (Rummagene). Names were converted to human gene symbols, whatever the organism studied; row order is not kept.

Column: cells-09-01481.nxml--Markers
Genes (11): ALDH1A1, ICAM1, ABCG2, THY1, ITGA7, SOX2, PROM1, CD44, NANOG, NGFR, SALL4
